Paper: PMC12828275
Source: Rummagene, which extracts columns of genes from supplementary tables. Genes are given as human symbols even where the study used another organism, and not in the table's order.

Column: CNS-32-e70765-s001.docx-4-Biomarker
Genes (6): CHIT1 CX3CL1 GFAP MMP9 NEFL NPTXR
